Paper: PMC3040305 (part 1 of 2)
Gene lists read by software from the paper's tables and supplementary files (Rummagene). Names were converted to human gene symbols, whatever the organism studied; row order is not kept.

Column: 10585_2010_9367_MOESM1_ESM.xls-Suppl_Table_S3_-_TranscriptVenn-ST_Down
Caption: Supplementary material 1 (XLS 1025 kb)
Genes (76): ABCA2 ACP6 ADAM28 ALDH3B2 ALDH5A1 APOL3 ASPH BCAM BCAS1 BLNK CAMK2N1 CCDC57 CORO2A CSF2RA DDI2 ECHDC2 EHD4 ELOVL7 EMP1 ENPP4 ENTPD6 EPS8L1 ETV6 FAM107B FNBP1 FUT3 FYB1 GALM GALNT6 GSE1 HIF3A INO80B KHDC1 LNX1 LRP5 MANSC1 MAP3K6 MBOAT1 MLKL MPZL3 MTSS2 NIPAL3 PHLDA2 PIK3C2B PIK3R3 POC1A PPL PRSS8 PSCA PSG3 QTGAL RAB27B SDR16C5 SLC25A10 SLC40A1 SLC4A8 SNCG SOX13 SP3 SRD5A3 SREBF1 SULT1A3 SULT1A4 SYTL5 TAOK3 TMC6 TMC8 TMCO4 TMEM205 TMTC2 TREM1 TSPAN8 TTC39A USP53 WDR17 WFDC10B

Column: 10585_2010_9367_MOESM1_ESM.xls-Suppl_Table_S3_-_TranscriptVenn-SZ_Down
Caption: Supplementary material 1 (XLS 1025 kb)
Genes (187): ABHD12 ABR ADRA1B AFMID AGPAT2 AHNAK2 ANO9 ANTKMT AP1M2 ARHGAP45 ARHGAP8 ARHGEF4 ASAH1 ASS1 ATP11A ATP9A B3GNT6 BCL2L1 BCR BEAN1 BICDL2 BID BIK C11orf52 C19orf33 C1orf116 CAPN1 CAST CCND1 CDA CDH1 CDS1 CEACAM5 CELSR1 CELSR2 CEP170B CFAP298 CLDN4 CMTM4 CRIP1 CRIP2 CST6 CYSTM1 DAPP1 DBNDD2 DDAH1 DENND11 DNAH5 DSG2 DTX2 DVL1 EDN1 EEIG1 EHBP1L1 ELFN2 ENO2 EPB41 EPCAM EPHX4 EPPK1 EPS8L2 EVPL F11R F12 FAM110C FAM120AOS FAM124A FAM221A FBXL16 FERMT1 FGF9 FUT1 GIPC1 GLRB GPR157 GPRC5A HILPDA HK2 HPDL IL4R ITGB4 ITGB6 JUP KDF1 KIFC2 KISS1R KLK6 KRT18 KRT19 KRT7 KRT8 KRT80 LAMC2 LMTK3 LPCAT1 LRBA LRRFIP1 MAP3K8 MAP7 MAPKAPK3 MATCAP2 MATR3 MEIOB MFNG MGST3 MICB MIF4GD MISP MREG MST1R MYEOV NECTIN4 NET1 NHSL3 NOXA1 OAT OCIAD2 OVOL1 P2RY6 PATJ PERP PFKFB3 PHKA1 PKN1 PPM1H PPP1R14A PPP1R14C PRDX2 PROSER2 PRSS22 PTK2B QSOX1 RAB11FIP1 RAB11FIP4 RAB17 RHOF RNASE1 RNPEPL1 RPH3AL RPS6KA2 SACK1A SACK1H SBK1 SCAMP2 SERPINB5 SFN SGK3 SGMS2 SH3D19 SHROOM3 SHTN1 SLC25A19 SLC35F3 SMCO4 SORL1 SORT1 SPINT2 SSH3 ST14 STAP2 STAU2 STON2 STRBP SULT2B1 SYNGR3 SYTL1 SYTL2 TACSTD2 TAF9B TBC1D2 TMEM40 TNFAIP2 TNFAIP8 TNFRSF10A TNS4 TOM1L1 TOP6BL TPD52 TSPAN13 TSPAN15 TST UCHL1 VSIG1 WNT7A WNT7B ZBED2 ZNF165

Column: 10585_2010_9367_MOESM1_ESM.xls-Suppl_Table_S3_-_TranscriptVenn-TZ_Down
Caption: Supplementary material 1 (XLS 1025 kb)
Genes (86): ACOT7 ADAM15 ADGRG6 ANLN ARHGDIB ARHGEF39 BARD1 BUB1 BUB1B CCNB1 CCNF CDC20 CDCA3 CDCA8 CDKN3 CENPA CEP70 CKS2 CLCC1 CPT1A CXCL8 CYP2C9 DEPDC1 DEPDC1B DOK7 ECT2 EMP2 FAS FZD5 GAS2L3 GCH1 GPSM2 GRK2 HHEX HSH2D HSPA4L IER5 KHSRP KIF20A KIF23 KLHL23 LRATD2 MGST1 MILR1 MKI67 MPP7 MTA1 NDC80 NEK2 NQO1 NSD2 NUDT1 PARD6A PDIK1L PHF19 PHLPP1 PIF1 PPP1R26 PRC1 RAPH1 RNASET2 RNF19A RPP25 RUMY1 RUMY2 RUMY4 SACK1D SNRNP25 SNX5 STK39 STOM STS SUSD2 TACC3 TENT5C TFDP1 TGFA TMEM156 TNFRSF10C TOP2A TP63 TRAK1 TROAP UBE2C UNC93B1 ZC3HAV1

Column: 10585_2010_9367_MOESM1_ESM.xls-Suppl_Table_S3_-_TranscriptVenn-STZ_Down
Caption: Supplementary material 1 (XLS 1025 kb)
Genes (251): ABCA12 ABCC3 ABCG2 ABHD11 ABHD17C ACOT4 ADAM8 ADAP1 ADGRF1 ADIRF AGPAT3 AGR2 AGR3 AIF1L AKTIP ALDH3A1 ANKRD18A ANKRD22 ANO1 ANXA9 AP1S3 AREG ARFGEF3 ARHGEF16 ARRB1 ARRDC1 ATP2C2 ATP6V0E2 B3GNT3 BCAN BLVRA BRI3BP BSPRY BTG3 C1orf210 CAMSAP3 CAPN8 CARMIL2 CCDC125 CCDC141 CCDC88C CCL26 CCNB2 CCNYL1 CD9 CDC50B CDCA7L CDKN2D CEACAM6 CGNL1 CKB CLDN3 CLDN7 COBL COBLL1 CORO1A CRB3 CRYBG2 CST3 CTNNBIP1 CYB5A CYSLTR1 DMPK DOCK9 DOP1B EEF1A2 EHF ELF3 ELMO3 EPB41L4B EPB41L5 EPN3 ERBB3 EREG ERMP1 ESRP1 ESRP2 EXPH5 EZR F5 FA2H FAM110A FBP1 FGFBP1 FOXA1 FOXA2 FRY FUT2 FUT9 FXYD3 FYCO1 GALNT12 GATM GCHFR GCNT3 GGCT GOLT1A GPD1L GPR160 GRB7 GRHL1 GRTP1 GSAP GULP1 HDHD3 HMGA1 HOOK1 HPGD IGFBP2 IL18 IL7 IMPA2 INF2 INHBB IRX3 ISG20 ITGB2 JAG2 KATNBL1 KCNV1 KHK KIF13B KRT15 KRTCAP3 LAD1 LAMA5 LEMD1 LIMA1 LLGL2 LMO7 LRATD1 LRRC8B LYN LYPD3 MAB21L4 MAL2 MAPK13 MARVELD2 MB MBP MCRIP2 MKNK2 MPZL2 MROH6 MUC1 MUC15 MUC20 MUC4 MUC5B MYO5C NAPRT NBEAL2 NHERF2 NKD2 NMNAT2 NOTCH3 NPNT NTHL1 NUP210 OCLN OVOL2 PAK6 PCBD1 PKIB PLAAT3 PLEKHA7 PLEKHB1 PLLP PLS1 PM20D2 PPDPF PPP1R9A PRLR PRODH PROM2 PRR15L PRRG4 PSMB10 PTAFR PTGES PTK6 RAB25 RAB38 RAB3D RAPGEF5 RASEF RASSF5 REPIN1 RGL3 RHPN1 RHPN2 RNF141 RNF144B RNF208 RNF43 RPL39L S100A14 S100A4 S100P SAPCD2 SCNN1A SECTM1 SEMA4D SGPP2 SH3BGRL2 SH3GLB2 SH3YL1 SIGIRR SLAIN1 SLC16A14 SLC1A1 SLC25A45 SLC27A2 SLC29A2 SLC39A11 SLC44A4 SLC60A1 SLC67A1 SLC6A6 SLCO4A1 SMPDL3B SORL1 SPDEF SPINT1 SPTBN2 ST3GAL5 ST6GALNAC1 STING1 SYK SYNGR2 TC2N TFAP2C THEM6 TJP2 TJP3 TMC4 TMC5 TMEM125 TMEM45B TMEM61 TMEM62 TMEM63A TMPRSS11E TMPRSS4 TSPAN1 TTC9 UCP2 VSTM2L WFDC3 ZDHHC21 ZNF750

Column: 10585_2010_9367_MOESM1_ESM.xls-Suppl_Table_S3_-_TranscriptVenn-ST_Up
Caption: Supplementary material 1 (XLS 1025 kb)
Genes (55): ABCA13 ACKR3 AKT3 AP1S2 ARF1 BACE1 BMP1 CALD1 CAMK4 CEP290 CHST3 COL2A1 COL7A1 CXCL1 DNAAF9 EPYC FBLN1 FBXW8 FGF1 H2BC11 HS3ST3A1 IL2RB ITPR1 KCNMA1 LPCAT2 LRRC8C MAMDC2 MATN3 MB21D2 NAV3 NCS1 NEDD9 NKAIN4 NMT2 ODF2 P4HA2 PALLD PDGFC PEA15 PLEKHG1 PMEPA1 PROC PRR16 PTPN14 PTPN21 RFLNB SEMA3C SYNC TENM2 TGFB1I1 TLN2 TMEM44 TMEM59L TUBB6 VIM

Column: 10585_2010_9367_MOESM1_ESM.xls-Suppl_Table_S3_-_TranscriptVenn-SZ_Up
Caption: Supplementary material 1 (XLS 1025 kb)
Genes (236): AASS ADAMTS3 ADGRL2 AHRR AJUBA AMOTL2 ANGPT1 ANK2 ARMCX2 ARRDC3 ASAP3 ASNS ASZ1 ATF3 ATOH8 BEX2 BHLHE41 C1R C21orf91 C4A C4B CARS1 CCDC88A CCNT2 CDKN1C CDKN2AIP CEBPG CERCAM CFH CFHR1 CFI CHAC1 CHRNA9 CHSY1 CIB2 CILP2 CLEC2B CLK4 COL21A1 COL3A1 COL9A2 CPE CPQ CRBN CRISPLD1 CRTAP CSF1 CSNK1D CTH CTSC CTSF CTSO CXCL3 CYP1B1 CYP4X1 DAPK1 DNAI7 DOCK4 DUSP1 DZIP3 EFHD1 EGR3 EHD2 EID2B EPHA7 F2RL2 FAM20C FAM76B FAT4 FBLN2 FLRT3 FOXN3 GAP43 GATA6 GBP1 GBP2 GBP5 GGA2 GHR GLI3 GLMP GNG11 GPR137C GUCY1B1 H2AC17 H3C2 HLA-DRA HSD17B3 HSPA13 ID2 ID3 ID4 IFI16 IFI27 IFI44L IFI6 IFIT1 IFITM1 IGFBP5 IL1R1 IL31RA IL6 IL6R IL6ST IL7R INHBE ISL1 ITGAV ITGB8 KCTD14 KITLG KIZ KLHDC8B KLRC1 KLRC2 KLRC3 LEPR LHFPL6 LRRC49 MAP1LC3B MAP2 MAP3K3 MAPRE3 MATN2 MEF2C MKX MMP13 MPDZ MX1 NECTIN3 NEDD4 NFIB NIBAN1 NPW NR1D1 NR2F2 NR4A1 NR4A2 NREP NUP153 OAS2 OBSL1 OLFML2A OSBPL6 P3H2 PALMD PAPLN PCDH18 PCDHB11 PCDHB15 PCDHGA10 PCDHGA11 PCDHGA12 PCDHGA3 PCDHGA5 PCDHGA6 PDE7A PGF PHC1 PIP4P2 PLAC8 PLD3 PLEKHS1 PLGLB1 PLOD1 PLTP PPARA PRKAR1A PRKD1 PRSS35 PSPH PTBP2 PTP4A1 PTPRZ1 PTX3 PXK RASSF9 RGS2 RNF150 ROBO1 RUNDC3B RUNX2 SELENOP SEMA6D SENP7 SERPINH1 SESN2 SH3BP2 SHOC1 SLC26A7 SLC2A10 SLC2A14 SLC2A3 SLC38A6 SLC3A2 SLC7A11 SLIT2 SLITRK6 SNAPC1 SOBP SOCS2 SOCS5 SP100 SPOCK3 SPP1 SPX SSBP2 SSPN ST6GALNAC3 ST8SIA1 STAT2 STC1 SULT1E1 SYNM TAF1C TDO2 TGFB1 THRA THRB TLE4 TM4SF18 TRIB3 TUBE1 VASH1 WIF1 WWC2 XAF1 YARS1 ZEB2 ZFPM2 ZNF385B ZNF436 ZNF45 ZNF467 ZNF608 ZNF697

Column: 10585_2010_9367_MOESM1_ESM.xls-Suppl_Table_S3_-_TranscriptVenn-TZ_Up
Caption: Supplementary material 1 (XLS 1025 kb)
Genes (58): ADAMTS6 ADTRP ALDH2 AMPD2 AOX1 BCL11A CAP2 CAPRIN2 CDK14 CDKN2B CHST11 CLDN11 COL5A2 CPEB2 CYLD DST DTNA EFNB3 EPHA4 FBLIM1 FBXO32 FHL3 G0S2 GPC1 H2AC6 H3C10 H4C8 HS3ST3B1 ITGA5 KCNJ15 KDM7A KLRC4 LHB LPAR5 MICAL1 MICALL1 MYH10 MYLK MYRF PCDH9 PCDHB14 PCNX1 PLXDC2 PTHLH RASGRP1 REL SH2B3 SLC31A2 SNRPN SPEG STX2 THBS2 THBS3 TLE1 TMEM268 TPST2 TSGA10 ZNF569

Column: 10585_2010_9367_MOESM1_ESM.xls-Suppl_Table_S3_-_TranscriptVenn-STZ_Up
Caption: Supplementary material 1 (XLS 1025 kb)
Genes (185): ADAMTS1 ADGRL3 AKAP12 AKIP1 ALDH1L2 ANXA6 APCDD1L APOE ARG2 ARHGAP42 ARMCX1 ATP8B2 AXL BCAT1 BEND6 BMF BNC2 BOC C1orf53 CAVIN1 CCDC102B CCDC80 CCN2 CDH2 CEP170 CGB5 CGB7 CHST2 CLIP4 CNN3 COL12A1 COL14A1 COL6A2 CRLF1 CYBRD1 DACH1 DBN1 DCLK1 DDIT4 DISP2 DLX2 DNAJB5 DSE DSEL EFEMP2 EFNB2 ENG EPHA3 EPHA5 ETS1 F2R FAM13C FBN1 FGFR1 FHL1 FILIP1L FKBP7 FLRT2 FN1 FRMD6 FZD2 GABARAPL1 GALNT2 GAS6 GASK1B GEM GFPT2 GLIPR1 GLIPR2 GOLIM4 GPC6 GPR176 GPRC5B GREB1 H2AC11 H4C14 H4C15 HMCN1 IGFBP4 IGFBP7 IKBIP IL11 ITGB3 ITPR2 JAK2 JDP2 KCTD15 KIRREL1 KLF10 LACTB LARP6 LBH LIX1L LOX LOXL2 LPAR6 LRIG3 LUM MAGED2 MFAP2 MMP14 MMP16 MMP9 MRC2 MSRB3 MYL9 NDST3 NEXN NFKB2 NKX3-2 NRCAM NRK NTNG1 NUAK2 OLFML2B P3H1 PAM PCOLCE2 PDGFRA PDLIM4 PGBD1 PHLDB2 PITX2 PLEKHO1 PLXND1 PMP22 PNPLA3 POU3F2 PRICKLE1 PRR3 PRSS23 PRSS33 PTGS2 PTPRG PTPRK PXDC1 RASGEF1C RASSF8 RBMS3 RECK RRAD SAMD11 SATB2 SCG5 SCN2A SCUBE3 SEMA6A SERPINE1 SERPINF1 SHANK3 SLC16A1 SLC25A42 SLC26A2 SLC38A4 SLCO2A1 SMPD1 SNAI1 SNAI2 SPARC SRPX ST3GAL2 ST6GALNAC6 STON1 SYNPO TAGLN TCF4 TENT5B TFPI2 TGFB2 THBS1 TMEM158 TMEM263 TNC TNFAIP3 TNFRSF9 TPM1 TRHDE TRPC1 TUBA1A TYRO3 UCN2 VCAN WIPF1 ZDHHC17 ZEB1

Column: 10585_2010_9367_MOESM1_ESM.xls-Suppl_Table_S3_-_TranscriptVenn-HC_Down
Caption: Supplementary material 1 (XLS 1025 kb)
Genes (132): ADGRF1 ADGRG1 ADIRF AGR3 AIM2 ANXA3 AP1S3 AREG ARHGDIB ATP8B3 B3GNT5 BCAT1 BST2 CAPN8 CAVIN2 CD24 CDA CDH1 CDH3 CDS1 CFAP251 CFH CFHR1 CLDN3 CLDN4 CLDN7 CLIC3 CRABP2 CST6 CXCL8 CYP4X1 CYSRT1 DDX60 DEMA1 DSC2 EDIL3 EDNRA EFEMP1 EHF ENPP5 EPCAM EPPK1 ERBB3 ESRP1 EXPH5 F11R FAM107B FAM133A FGFBP1 FOXR2 GALNT6 GCNT1 GLIS3 GPC6 GPR87 GPX3 GRAMD2B GTSF1 HS3ST1 INHBB ITGB6 JUP KCTD12 KITLG KLHL13 KRT19 KRT7 KRT80 KRTCAP3 LAMB3 LEMD1 LLGL2 LMTK3 LY6K MACC1 MAL2 MAMDC2 MARVELD2 MB MMP13 MPZL2 MST1R MYEOV MYO1D NAPRT NKX2-1 NPR3 NRIP1 NXF2 NXF2B OAS1 OCIAD2 OVOL2 PCDH20 PCED1B PKIB PLAU PLEKHA7 PRRG4 PRSS23 PTK6 RAB25 RAB38 S100A2 SAMD12 SAMD9 SCEL SDR16C5 SERPINB5 SFN SHROOM3 SLAIN1 SLC16A14 SLC1A1 SLFN13 SPANXC SPINT1 SPP1 ST14 SYNGR3 SYTL1 TACSTD2 TMEM154 TMPRSS4 TSPAN1 TTC9 VAV3 XAGE1A XAGE1B ZBED2 ZNF114 ZNF165

Column: 10585_2010_9367_MOESM1_ESM.xls-Suppl_Table_S3_-_TranscriptVenn-HC_Up
Caption: Supplementary material 1 (XLS 1025 kb)
Genes (48): BEX2 BLMH BMAL2 CCDC74A CCDC74B CCN2 CHGB CNNM2 COL5A2 DLX1 DZIP1 ECH1 FAM13B FAM171A1 FERRY3 GABARAPL1 GHR GNG11 GOLT1B GSPT2 HIGD1A HOXC10 HOXC4 HOXC6 IKBIP KIAA1586 KLRC1 KLRC2 LDLRAD3 LHFPL6 LIX1L MLLT11 NFE2L3 NIPA1 NOG NPTX2 PLAC8 PRAME RECQL SACS SGK1 SH3RF3 SIMC1 SLC2A3 SLC35G2 TIGAR TM4SF18 VIM

Column: 10585_2010_9367_MOESM1_ESM.xls-Suppl_Table_S3_-_TranscriptVenn-HC-STZ_Down
Caption: Supplementary material 1 (XLS 1025 kb)
Genes (36): ADGRF1 ADIRF AGR3 AP1S3 AREG CAPN8 CLDN3 CLDN7 EHF ERBB3 ESRP1 EXPH5 FGFBP1 INHBB KRTCAP3 LEMD1 LLGL2 MAL2 MARVELD2 MB MPZL2 NAPRT OVOL2 PKIB PLEKHA7 PRRG4 PTK6 RAB25 RAB38 SLAIN1 SLC16A14 SLC1A1 SPINT1 TMPRSS4 TSPAN1 TTC9

Column: 10585_2010_9367_MOESM1_ESM.xls-Suppl_Table_S4_-_Cell_contacts-Gene_Symbol
Caption: Supplementary material 1 (XLS 1025 kb)
Genes (254): ABR ACTN4 ADAMTS1 AFDN AGR2 AGR3 AHNAK AHNAK2 AJUBA ANLN ARHGAP29 BAIAP2 BCAM BCAN BMP1 BOC BSG CALB2 CALD1 CAMK2N1 CAPN1 CCDC80 CCN2 CD24 CD44 CD9 CDH1 CDH11 CDH2 CDH3 CEACAM6 CELSR2 CERCAM CGNL1 CLDN3 CLDN4 CLDN7 COBL COBLL1 COCH COL12A1 COL14A1 COL1A1 COL3A1 COL5A2 COL7A1 CORO1A CPQ CRB3 CST3 CTNNA1 CTNNB1 CTNNBIP1 CTNND1 DBN1 DCLK1 DIAPH1 DIAPH2 DLG3 DOK7 DSC2 DSG2 DSP DST EFEMP2 EFNA1 EFNB2 EFNB3 ELMO3 EMP1 EMP2 ENAH EPB41 EPB41L1 EPB41L4B EPB41L5 EPCAM EPHA3 EPHA5 EPPK1 EVPL EZR F11R F2R F5 FAT4 FBLN1 FBLN2 FBN1 FILIP1L FLNA FLRT2 FLRT3 FN1 FNBP1 GIPC1 GSN HMCN1 IGSF3 ITGA5 ITGA6 ITGAV ITGB1 ITGB2 ITGB3 ITGB4 ITGB8 JAG2 JUP KIRREL1 KRT15 KRT18 KRT19 KRT7 KRT8 KRT80 LAD1 LAMA3 LAMA5 LAMB1 LCP1 LIMA1 LIMS1 LIN7C LLGL2 LMNA LMO7 LOX LOXL2 LPXN LUM LYPD3 MAP7 MAPRE1 MARVELD2 MATN2 MBP MFAP2 MLPH MMP13 MMP14 MMP9 MPDZ MPP7 MPZL2 MRC2 MTSS2 MUC4 MXRA7 MYH10 MYH14 MYH9 MYL6 MYL9 MYLK MYO1D MYO3B MYO5C NBL1 NECTIN2 NEXN NOTCH3 NRCAM NTNG1 OCLN PALLD PARD3 PARD6A PATJ PCDH9 PCDHB14 PCDHB15 PCDHGA10 PCOLCE2 PDLIM4 PDLIM7 PERP PKP2 PKP3 PLEC PLEKHA7 PLEKHB1 PLEKHG1 PLEKHO1 PLGLB1 PLLP PLOD1 PLS1 PLS3 PMP22 PPL PPP1R9A PROM2 PTHLH RHOF RHOV RHPN1 RHPN2 ROBO1 S100A10 SCUBE3 SECTM1 SEMA3C SEMA4D SEMA6A SERPINB1 SERPINB5 SERPINE1 SERPINF1 SERPINH1 SFN SGCB SHROOM3 SORBS3 SPARC SPTBN2 SRPX SSH3 SSPN STOM STX2 SYNC SYNGR2 SYNGR3 SYNPO SYT7 SYTL1 SYTL2 SYTL5 TACSTD2 TAGLN TFPI2 TGM2 THBS1 THBS2 THBS3 TJP1 TJP2 TJP3 TLN2 TNC TNS4 TPM1 TPM2 TSPAN1 TSPAN13 TSPAN8 TUBA1A TUBB6 VCAN VIM VSTM2L WIPF1 YWHAZ

Column: 10585_2010_9367_MOESM1_ESM.xls-Suppl_Table_S5_-_Cell_Survival-Gene_Symbol
Caption: Supplementary material 1 (XLS 1025 kb)
Genes (423): ACKR3 ACVR2A ADAM15 ADAM8 ADAMTS1 ADAMTS3 ADAP1 ADGRF1 ADGRL2 AKAP12 AKT3 AKTIP AMOTL2 ANGPT1 ANO1 ANXA3 ANXA6 ANXA9 AP1M2 AP1S2 AP1S3 APCDD1L AREG ARHGAP8 ARHGDIB ARHGEF16 ARHGEF4 ARMCX1 ARMCX2 ARRB1 AXL BAG2 BCAR1 BCL11A BCL2L1 BCL7A BEX3 BID BIK BIRC3 BMF BMPR2 BSPRY BTC BTG3 CALD1 CALM1 CALR CAPN1 CAPN8 CAPNS1 CARMIL2 CAST CAV1 CCDC80 CCL26 CCN1 CCN2 CCNA2 CCNB1 CCND1 CCNF CCNT2 CCNYL1 CDC50B CDCA7L CDK14 CDK17 CDKN1C CDKN2AIP CDKN2B CDKN2D CDKN3 CDS1 CDS2 CKB CKMT1A CLCF1 CNN3 CNOT12 CRLF1 CSF1 CSF2RA CTNNB1 CTSC CTSD CTSF CTTN CXCL1 CXCL8 CYLD CYSLTR1 DDIT4 DIDO1 DISP2 DKK1 DMPK DNAJB5 DOCK9 DUSP4 DUSP6 DVL1 DYNC2I2 EDN1 EGFR ENG EPN3 EPS8 EPS8L1 EPS8L2 ERBB2 ERBB3 EREG ESRP1 ESRP2 EXPH5 EZR FAS FER FGF1 FGF2 FGFBP1 FGFR1 FHL1 FHL3 FKBP7 FRK FRMD6 FYCO1 FYN FZD2 FZD5 G3BP1 G3BP2 GAB1 GABARAPL1 GADD45B GAS6 GEM GHR GIT2 GLIPR1 GNAI1 GNB4 GNG11 GPC1 GPC6 GPR160 GPR176 GPR37 GPR87 GPRC5A GPRC5B GRB2 GRB7 GREB1 GRTP1 GULP1 HBEGF HDGF HIF3A HILPDA HOOK1 HPCAL1 HPGD HSH2D HSP90AA1 HSP90B1 HSPA4L HSPA5 HSPA9 HSPBAP1 IGF1R IGFBP2 IGFBP4 IGFBP7 IKBIP IL11 IL18 IL1R1 IL1RAP IL1RAPL1 IL2RB IL31RA IL4R IL6 IL6R IL6ST IL7 IL7R IMPA2 INA INHBB ITGA5 ITGA6 ITGAV ITGB1 ITGB2 ITGB3 ITGB4 ITGB8 ITPR2 JAG2 JAK2 KCNK1 KIF13B KIF9 KISS1R KITLG KLRC4 LIX1L LMTK3 LPAR6 LRIG3 LRP1 LRP5 LYN MAGED2 MAL2 MAMDC2 MAP3K3 MAP3K8 MAPK1 MAPK13 MAPK14 MARCKS MBOAT1 MCM4 MET MIF4GD MKNK2 MLKL MST1R MTA1 MUC1 MUC15 MUC20 MUC4 MUC5B MVP NAPRT NCKAP1 NEDD4 NEDD9 NGEF NIBAN1 NIBAN2 NKD2 NOTCH3 NPNT NRG1 NRK OLA1 OLFML2A OLFML2B P3H1 P3H2 P4HB PA2G4 PAK6 PCNA PDCD6 PDCD6IP PDGFA PDGFB PDGFC PDGFRA PDIA3 PDIA4 PEA15 PHLDA2 PHLDB2 PIK3C2B PIK3CB PIK3R1 PIK3R3 PKN1 PLAAT3 PLAC8 PLAU PLAUR PLCG1 PLD3 PLPP1 PLS1 PLTP PLXDC2 PLXND1 PMEPA1 PNPLA3 PPA2 PPM1H PPP1R3C PPP2R1A PPP2R2B PRICKLE1 PRKAR1A PRKCD PRKCH PRKD1 PRLR PRRG4 PRSS23 PRSS33 PRSS8 PSMB10 PTAFR PTGES PTGS2 PTHLH PTK2 PTK2B PTK6 PTPN11 PTPN14 PTPRG PTPRK PTTG1 PTX3 PXN RAB11FIP4 RAB25 RAB2A RAB38 RAB3D RAPGEF5 RASEF RASGEF1C RASSF5 RASSF8 RECK REPIN1 RET RGL3 RPH3AL RPL39L RPS6KA1 RPS6KA2 RRAD RUNDC3B S100A10 S100A11 S100A14 S100A2 S100A4 S100A6 S100P SBK1 SCAMP2 SCG5 SENP7 SEPTIN9 SFN SGK1 SH2B3 SH3BGRL2 SH3GLB2 SH3YL1 SHANK3 SHB SHC1 SIGIRR SKIL SLAIN1 SMPD1 SMPDL3B SNCG SORL1 SORT1 SPARC SPINT1 SPINT2 SPP1 SRC ST14 STAP2 STAT3 STK39 STON1 STX2 SYK TAOK3 TBC1D2 TBC1D8 TGFA TGFB1 TGFB1I1 TGFB2 TGFBI TGFBR1 TGFBR2 THBS1 TM4SF1 TMPRSS11E TMPRSS4 TNFAIP2 TNFAIP3 TNFAIP8 TNFRSF10A TNFRSF10C TNFRSF9 TOB1 TOM1L1 TPD52 TRAP1 TRHDE TRPC1 TTC9 TYRO3 UBB UCHL1 UCN2 USP43 USP53 VASH1 VAV3 WIF1 WIPI1 YARS1 YES1 YWHAB YWHAZ ZDHHC17

Column: 10585_2010_9367_MOESM1_ESM.xls-Suppl_Table_S6_-_Metabolism-Gene_Symbol
Caption: Supplementary material 1 (XLS 1025 kb)
Genes (217): AASS ABCA12 ABCA13 ABCA2 ABCC3 ABCG2 ABHD11 ACAT2 ACLY ACOT4 ACOT7 ACSL1 ACSL4 ADA ADIRF ADPGK AGPAT2 AGPAT3 AGPAT4 AHCY ALDH1A3 ALDH1L2 ALDH2 ALDH3A1 ALDH3A2 ALDH3B2 ALDH5A1 AMPD2 AOX1 APOE APOL3 ARG2 ASAH1 ASNS ASPH ASS1 ATP2C2 ATP6V0E2 B3GNT3 BARD1 BCAT1 BLVRA CAT CBR1 CDA CKB CLIC4 CMAS CPQ CPT1A CTH CYB5A CYBRD1 DDIT4 ECH1 ECHDC2 ECI1 EEF1A2 EEF1D EIF3C EIF4E EIF5A ENO1 ENPEP ERH ETFB FA2H FASN FBP1 FDXR FTH1 FUT2 FUT9 FXYD3 G6PD GADD45B GALNT12 GALNT2 GALNT6 GANAB GATM GCNT3 GCOM1 GFPT1 GFPT2 GGT1 GLRX GLS GLUD1 GLUD2 GPD1L GPX1 GPX3 GSR GSTA4 GSTM3 GSTO1 GSTP1 HADH HDHD3 HIF3A HILPDA HK2 HMOX1 HPGD HS3ST3A1 HSPA13 HSPA5 IDH3G IPO4 IPO5 KCNMA1 KCNV1 KCTD15 KHK LDHA LSR MAF MAFF MB MGST1 MGST2 MGST3 MSRB3 MYC NAA15 NAMPT NDST3 NHERF1 NHERF2 NHSL3 NME2 NMNAT2 NMT2 NOXA1 NQO1 NQO2 NUDT1 NUDT19 OAT OSBPL6 OTUB1 P4HA2 PAFAH1B2 PAM PAPLN PEX1 PFKFB3 PFKFB4 PFKP PGM2 PHB1 PHB2 PKIB PKM PM20D2 POGLUT2 PRDX2 PRDX5 PRODH PSAT1 PTGES PTGES3 PTGS2 PTMS PYGB RNF25 RPL39L RPP25 SAT1 SCD SCN2A SCNN1A SDR16C5 SEC23A SESN2 SGMS2 SGPP2 SHMT1 SLC16A1 SLC16A14 SLC16A3 SLC16A5 SLC1A1 SLC25A10 SLC25A42 SLC25A45 SLC25A5 SLC25A6 SLC26A2 SLC27A2 SLC29A2 SLC38A4 SLC39A11 SLC39A4 SLC3A2 SLC40A1 SLC44A4 SLC67A1 SLC6A6 SLC7A5 SLCO2A1 SLCO4A1 SRD5A3 ST3GAL2 ST3GAL5 ST6GALNAC1 ST6GALNAC3 ST6GALNAC6 STS SULT2B1 TKT TXN UCP2 UQCR10 USP5 YARS2
